Paper: PMC10708992
Source: Rummagene, which extracts columns of genes from supplementary tables. Genes are given as human symbols even where the study used another organism, and not in the table's order.

Column: mmc3.xls-Table_E3-Unnamed_1
Caption: Supplementary material
Genes (189): SESN2 UBXN11 KLF17 SERINC2 TNFRSF1B THEMIS2 CITED4 RNF220 AKR7A3 ARID1A TARDBP SYNC ZC3H12A PRDM16 YBX1 HES2 SKI ERMAP TNFRSF9 SLC45A1 NR0B2 DYNLT4 ECE1 B3GALT6 MACO1 WRAP73 MMACHC PAX7 SFN MFAP2 MACF1 AIRIM OSCP1 DVL1 MYCL TINAGL1 SF3A3 ID3 FBXO42 AGRN STPG1 ZMPSTE24 PADI6 UBR4 MTOR ELOVL1 SDHB ALPL ASAP3 MECR SNIP1 EPHB2 PLA2G2E PTCH2 CSF3R RRAGC YRDC TFAP2E MIB2 LCK ENO1 SCMH1 CNR2 TMEM240 EPHA2 PPT1 PADI4 S100PBP CTNNBIP1 MUL1 C1QB PIK3CD HECTD3 YARS1 MTHFR PRDM2 TOE1 CFAP57 NBL1 BEST4 ATAD3B AK2 HSPG2 CLIC4 TRIT1 USP48 PADI1 NADK MPL P3H1 SLC2A1 ISG15 C1QC GNB1 KHDRBS1 PLK3 MYCBP CHD5 LIN28A WNT4 SDC3 MFSD2A KIF2C PTPRF SMIM1 RPS8 ATAD3A ATAD3C RSPO1 SELENON HMGB4 FNDC5 CENPS EIF4G3 PINK1 DHRS3 RCAN3 TRIM62 YTHDF2 PDPN ATP13A2 CDC20 CLSTN1 MARCKSL1 MUTYH PLA2G5 PLCH2 STMN1 TP73 CDC42 PLOD1 SLC25A33 TNFRSF4 EPHA8 DFFA FCN3 LDLRAP1 GUCA2B SZT2 MAD2L2 RPL11 MEGF6 E2F2 CATSPER4 PTAFR CSMD2 LAPTM5 LZIC KDM1A FBLIM1 STX12 PRKCZ KIF1B FHL3 MASP2 AZIN2 PLEKHG5 SLC30A2 MAN1C1 TNFRSF8 SPEN RUNX3 CCNL2 PPIE C1QA WASF2 PLA2G2F PUM1 ERRFI1 ATP5IF1 RLF CTRC NPHP4 HDAC1 TEKT2 PTP4A2 CCDC28B PPCS CASZ1 DISP3 GPR3 EFHD2 TNFRSF25 PARK7 SH3BGRL3 PLA2G2A CDA TNFRSF14 FABP3

Column: mmc3.xls-Table_E3-Unnamed_3
Caption: Supplementary material
Genes (188): DFFA FCN3 TNFRSF25 MTOR TOE1 TRIT1 MUTYH PARK7 CTRC MYCBP TRIM62 WRAP73 PLCH2 MUL1 WNT4 YARS1 SPEN EPHA8 PADI4 RUNX3 CCDC28B LDLRAP1 CNR2 RCAN3 SFN FBLIM1 MTHFR YTHDF2 C1QB CFAP57 RPS8 TNFRSF8 NADK LAPTM5 ERRFI1 MYCL ALPL HMGB4 ATP5IF1 KIF1B ELOVL1 PTP4A2 ZC3H12A CDA TMEM240 ARID1A HES2 PRKCZ FABP3 TINAGL1 ATAD3A PLA2G2F GPR3 SDHB UBXN11 EIF4G3 TEKT2 SLC30A2 ECE1 THEMIS2 EFHD2 SF3A3 BEST4 C1QA KDM1A MARCKSL1 SLC45A1 GNB1 CATSPER4 PLEKHG5 EPHA2 PADI1 MACO1 TP73 PINK1 MAN1C1 CASZ1 SNIP1 PUM1 TFAP2E EPHB2 AZIN2 MEGF6 CITED4 CHD5 PTPRF PLA2G2E RLF LZIC MPL PIK3CD AGRN RPL11 PAX7 MECR PPIE S100PBP RRAGC PLA2G2A FBXO42 YBX1 SESN2 PPT1 PRDM16 YRDC B3GALT6 PRDM2 LIN28A P3H1 HECTD3 GUCA2B TARDBP KIF2C PADI6 STX12 CTNNBIP1 MMACHC CLIC4 SYNC LCK PLOD1 SMIM1 E2F2 NPHP4 ASAP3 ZMPSTE24 ATP13A2 SZT2 KLF17 PPCS WASF2 RSPO1 STMN1 AIRIM SKI HSPG2 ATAD3C SLC2A1 CSF3R HDAC1 ID3 MAD2L2 SH3BGRL3 TNFRSF9 SELENON MIB2 DYNLT4 RNF220 CDC20 FNDC5 MFSD2A SERINC2 CSMD2 UBR4 DISP3 MFAP2 MACF1 PTCH2 TNFRSF14 STPG1 NR0B2 PDPN PTAFR C1QC DHRS3 PLA2G5 CDC42 CLSTN1 FHL3 AK2 PLK3 ISG15 MASP2 OSCP1 CCNL2 ERMAP ENO1 SLC25A33 KHDRBS1 DVL1 TNFRSF1B ATAD3B SCMH1 CENPS AKR7A3 USP48 SDC3 TNFRSF4

Column: mmc2.xls-Table_E2-1811_Immune-related_genes_from_the_ImmPort_database
Caption: Supplementary material
Genes (1362): IL13RA1 NR0B2 CREB1 C5AR2 CYBB MC4R IL3RA GDF5 RARA LYN AIMP1 OPRM1 TNFRSF9 CD40LG CGB5 SSTR2 TRIM5 CHGB ESR1 PTK2B CCL8 CRABP1 SHC1 INSL4 IAPP PDGFD CD209 NLRX1 ZC3HAV1L ADRM1 GPHA2 CXCL2 BPIFB2 NGFR NOS2 EDN3 PTPN6 STAT1 PRLR KNG1 PIK3R2 DEFB116 SCGB3A1 PIK3R1 SBDS HTR1A DEFB112 HSPA1B AKT2 FGFR1 HLA-A CXCL14 IKBKG NPFF MX1 GHSR HCST FGFR2 IL33R FLT3 SEMA4F ICAM1 ISG20 CSK IL15 CX3CR1 IKBKE JUND NFATC3 VTN PSMD5 HFE PTPN11 FGF16 INHBE TSHR TYMP HSPA1A CSF2RA TNFRSF1B VIM OGFR LEAP2 CBLC S100A7A CD3E KDR DEFB127 MPL PPARA CCL7 NUDT6 PSMD8 NEDD4 LTB4R2 ELAVL1 STC2 TNFSF18 DEFB126 EDN2 SYK IFNA5 RORA CELA1 DEFB103A NR2E3 HLA-F MMP12 CNTF TPT1 FPR2 KLRC3 PAK3 BMP8B JUN FABP4 KIR2DL2 NRP1 ADIPOR1 TNFRSF18 RBP5 DEFB118 INPP5D MR1 RAET1E TNFRSF1A LIF LHCGR SECTM1 PTH1R ANGPTL7 LOC105379528 HTR3E NCK1 CRH CSF3R VEGFA IL1RN NRG2 CXCR5 LBP ROBO1 IGH NRAS PIK3CB APLNR HSP90AB1 NRG3 TGFB3 CDNF PGLYRP4 CACYBP RXFP1 TRAF3 GFAP CCL18 TGFB1 LOC102724971 LRSAM1 NTF4 PIK3CD TNFRSF17 C3AR1 ENG EED EPGN BMP3 IL27 SCTR MASP2 PGC MICB AKT3 MTNR1B RBP7 FURIN CD3G BMP10 GPI NDP TMSB4X CCR4 IFNAR2 LCN9 BECN1 CYSLTR2 ACVRL1 CSF1 PSMC3 BPIFB3 JAK1 IL20RB IL26 DAXX PTH NPPC BRAF NFATC2 NENF CD40 IL16 NFYB IL10RB PPY GDF15 FGFRL1 S1PR2 LTBP1 RNASE3 TFRC CYLD SDC3 INHBC TNFRSF21 PROC TNFRSF12A IFNL1 TAPBP PTK2 PRKCG LECT2 F2R HSP90AA1 GDF11 TRIM27 IL22RA2 FGF17 CGB2 OPRK1 PAK4 GRP GRK2 KIR3DL1 NRG1 TEC SEMA3B HSPA2 IGF2R CD86 IL18RAP CGB1 TLR8 IL37 FLT3LG HLA-DPB1 SCT FABP9 VIPR2 TNFRSF11B OGN PSMD6 NR0B1 SAA1 RFXANK IL21 PPP3CB SERPIND1 FABP6 JAG2 MET VEGFD MC3R HLA-DQA1 CDK4 IL23R GCG CCL22 PRDX2 SST PLXNA1 ACKR1 LCN12 FABP2 PDGFRL PRKCB DEFB128 TINAGL1 SEMA4D IL2RG GDF10 MASP1 PSMB8 FCGRT PLXND1 TNFRSF10B GDF9 S100A9 HSPA6 PGF BMP1 CCL16 FGF7 IL22RA1 BDNF TNFSF15 RLN3 DEFB134 CCR9 VEGFB CCL17 HLA-B COLEC12 ACKR3 FGFR3 FCN2 RAF1 DEFB132 VIP TNFRSF13C CSF2RB TFR2 LCN1 BLNK IL21R KLRK1 HRAS NTS LANCL1 SH2D1B PRKCA RFX5 NTF3 IL34 INS THPO CD244 ACTA1 CLEC4M NOS1 CCL24 SDC2 ANGPTL3 GDF2 HDGF ADRB2 NFYA GDF1 SPP1 CRP CD81 AP3B1 BPIFA3 IL7 CTLA4 INSR FGF3 TACR1 GHRHR TNFRSF14 KIR2DS4 RAC3 BMPR1A IL17C IL17RB HLA-DRA IL9R IL22 S100B IL36B APOH FPR1 S100G RELA CSHL1 BPIFB1 FGF2 CER1 GPR32 EIF2AK2 SEMA6B EPPIN PLCG2 FCGR3B CD14 DEFB103B PTGFR ESRRG IFI30 UNC93B1 S100A12 NCOR2 GHRH NPY NRTN SOS1 ANGPTL2 TANK CD28 PSMC1 AZGP1 ACVR1C TRHR OXTR IFNW1 GHR ADIPOR2 FGF22 CCL4L2 PDGFA NR3C1 TXK NR2F1 DEFA5 CTSS GREM1 ZYX ZC3HAV1 PSMD10 GDF6 CXCL8 EPOR HTN1 CHGA OSM PIK3R3 TNF AGTR2 SERPINA3 IFNA4 NR2C2 CCR7 IDO1 CMTM1 CCL27 PDYN IFNA16 SHC3 PPP3R2 CD74 GHRL IFNGR1 PAK1 IL4 MPO NMBR PRL DEFB105A LTBR LRP1 NFKBIZ CCL15 HLA-DOB GPHB5 IL33 IL17RD NR4A1 CD1A PTH2 HTR3B LEFTY1 KIR2DL4 INSL6 PROK2 UCN2 STC1 SPAG11B KIR2DS5 LCK FGF9 ARG2 TNC CMTM8 SLC11A1 KLKB1 CCL2 TNFAIP3 TNFSF13B IL6R CMTM4 IL5RA TLR2 SPAG11A TAFA3 BACH2 HDAC1 TSLP LTBP4 PAEP CSF3 PSME2 AGT CD8B DEFB130A CD4 DEFB123 BMP8A ROBO2 SLPI NCR2 RXRB NCK2 MAP2K1 MIA AGER MANF LTB4R TNFRSF19 TLR3 SEMA4C ITK CALCRL DEFB110 VIPR1 PDK1 NFAT5 CCR10 CXCL16 CAT FGF10 BPIFA1 S100A10 DEFB136 FGF6 SH3BP2 MAPK8 ORM2 S100A6 PF4V1 NR1I2 FGFR4 CD48 NR2E1 LOC102723407 HLA-DMA ACVR1B SLC40A1 IL6ST CCL23 HLA-DRB3 CCL13 IL36R ITGAV GLP2R IL11 PSMC5 IL36RN REG1A LEPR CD320 TPM2 KLRC4 MMP9 CXCR3 PTHLH APOBEC3A IFNA14 CDH1 CDC42 GNRH1 GALP GCGR RNASE7 THRA ERAP1 DEFB119 MC1R HGF CCR6 CLEC11A NR1D2 RARG HJV GNLY BPHL AEN IL6 GDF3 DLL4 STAB2 PRF1 CAMP OLR1 PAK5 UCN3 AHNAK APOBEC3H IFNA10 IFNE GSK3B DDX17 PMCH PTAFR CCL3L1 IRF3 MLNR INSL3 SOCS3 HTR3D MAPK14 ISG20L2 PLXNA4 ANGPT1 S100A16 SLC10A2 CANX PPARD DEFB107A ADA2 PGRMC2 FAM3B RXFP3 PENK CD1C DEFB129 BPIFC GUCA2A PPP4C PRDX1 DEFB106B CCR5 ESRRA NPR1 UBXN1 IL11RA LCN10 SEMG2 CCL3 UTS2 IL5 CGA GMFG BPIFB4 RARB DEFB107B S1PR1 ANOS1 LALBA CRHR1 ADAR PSME3 TBK1 IFNG ANGPT4 IL12RB1 R3HDML MX2 LCN6 EDNRA TMSB10 DEFB108B APOBEC3F LACRT LIFR PPIA GPR33 IL1A CSPG5 DEFB104B LEP NR2F2 TLR1 IL4R CCN2 FGF5 FAM3D IL17B CCL28 DKK1 RBP4 ERAP2 MCHR2 NR1H4 GLP1R TKFC HMGB1 NR2F6 SYTL1 S100A13 IL17A CXCL17 CTSE CMKLR1 IFNGR2 GAL LCP2 IFNA7 GDF7 CCL20 APOM PIK3CG DEFA6 ECPAS CHIT1 PTGER2 PRLHR ACVR2B CIITA CCL25 CMA1 IL36A GH1 ANGPTL4 RAET1G FGF8 A2M CD1E C8G ICOS NOX5 PTGER3 PSMD3 CLCF1 OSTN CETP CD19 HLA-C CRIPTO3 RABEP2 TAFA2 SEMA3A SOD1 C3 TK2 CCL4L1 IL25 KL CSRP1 HNF4A HCK ARTN KIR2DL5A IL24 ARAF LTBP3 FGF12 PMP2 PGLYRP2 ISG15 PAK2 GH2 ESM1 TUBB3 TRPC4AP CXCL5 TLR7 CRABP2 PSMC4 PDF PSMC6 HLA-DRB5 TNFSF13 TNFRSF10D DUOX1 PIK3CA RELB IFNAR1 NMB IL9 BTK TNFRSF8 SEMA5A CXCL3 CCR1 INSL5 IFNA17 RBP2 IFNA6 NPPB HLA-G BPIFB6 BMP5 GNAI1 DEFB106A BMPR1B PTGER4 TNFSF9 RIGI PLAU FCGR3A CD79A AMBN THRB CBL CRIPTO INHBA PTGDS EGFR ULBP2 SSTR1 BCL10 HTR3C SEMA3C HSPA5 NRG4 PSMD7 FIGNL2 STAT3 ANGPTL5 RLN2 IL13RA2 CD79B FGF19 PPP3R1 LGR5 S100Z RETNLB IREB2 OBP2B PSMD2 ABCC4 PLSCR1 VAV1 CCR8 IFITM1 LCNL1 RFXAP SEMA4B LCN2 MARCO CXCL10 MLN CLDN4 GALR3 CBLB IRF7 SHC4 MAP3K8 CMTM5 CGB7 IL12A KRAS MAPK3 CXCL9 KIR3DL3 TNFRSF10C ECD BMP2 CD1B S100A14 MUC4 SCG2 SLIT1 BMPR2 FASLG FABP7 AMH JAK2 PNOC CD72 GRAP2 OPRL1 IL2 RASGRP3 SLURP1 BPI ACVR2A DEFB124 LHB VGF TG SKIC2 BMP4 IL20RA IFNL3 EBI3 CXCR2 ADM2 CR2 HNF4G NFKBIE MAPK1 ELANE NFKBIB ULBP3 KLRD1 CXCL12 PF4 KIR2DS1 PIK3R5 IL7R IL17F S100A11 IGF1R CMTM6 LEFTY2 SAA2 HBEGF MYDGF TCHHL1 FSHR PRTN3 PTGDR SPINK5 DUOX2 GALR2 FGF1 IFNA21 S100A8 PSMD11 AVPR1A ACTG1 CALCB PLXNB2 ZAP70 CMTM2 B2M GRB2 CD22 NR5A1 NR1I3 ADM APLN TMSB4Y ADIPOQ NFKBIA S100P SEMA6A RLN1 BTC IL20 NOX3 SOS2 NEO1 TRIM22 UCN SSTR5 CTSL CRLF2 ANXA6 NR1D1 VDR DEFA4 FYN NPPA CST4 S100A7 TGFA TMSB15B DHX58 IFNB1 SEMA4A NR2C1 PDIA3 SORT1 GBP2 SFTPA1 LTA HLA-DRB1 APOBEC3G TNFRSF11A HLA-DPA1 DEFB114 NOD2 TMPRSS6 SH2D1A S100A1 DEFB1 IFNA13 PDCD1 VAV2 IL12RB2 KIR3DL2 GPER1 SRC TEK CHP2 AVPR1B KIR2DL3 EDN1 PSME1 AR LIMS1 LGMN NAMPT CORT IGF1 CALCR PLXNA3 ESR2 KLRC1 DEFB104A BMP6 CRLF3 INHA FOS FCER1G FLT1 IL27RA MC2R DEFB131A CCL21 GRN PTX3 IRF1 NCR3 LAT TNFRSF6B LILRB3 DEFB115 ANGPTL1 APOBEC3C ADRB1 ORM1 IFIH1 PRKCQ RNASEL HSPA4 TNFRSF25 IKBKB WFIKKN1 XCR1 MIF AMHR2 KLRC2 S100A2 PLTP CD247 NFATC4 GNRH2 CKLF IL31 BIRC5 CRIM1 ESRRB IL17RA HLA-DMB NOD1 VEGFC MAP2K2 CCR3 OBP2A SEMA6D RORB CCL14 PSMD13 BID CXCR4 MSR1 MALT1 WNT5A CSF2 MAPT VCAM1 CMTM7 SDC4 TNFSF14 CCL4 CMTM3 GZMB TNFRSF10A PTPRC KIR2DL1 IL12B MDK CCK CTSB RABEP1 GNRHR HLA-E BRD8 SLC29A3 IL1R1 FGF21 HRG NR4A3 PGR PML DEFA3 CYSLTR1 CHUK CD70 IRF9 FGF4 DES NDRG1 WFDC2 PCSK1 IL13 TNFSF12 IFNK PSMC2 POMC PI15 FCGR2B NOX4 APOD CRLF1 PRLH HDGFL3 AVP PDIA2 C5 SHC2 IL31RA FAS CNTFR IL23A TGFBR2 NR6A1 CALR IRF5 PTGS2 CXCL11 MSTN PSMD14 IL18R1 GREM2 INHBB ADCYAP1R1 OSGIN1 RASGRP1 CXCL6 UBR1 CCL26 ITGB2 IL19 FLT4 LTF PLCG1 TNFSF4 DCD HLA-DOA INS-IGF2 IL15RA LPA IL1RAP RXFP2 PDGFRA TNFSF8 TAFA5 MAP3K14 GIPR CALCA CCN1 RETN NR1H3 KITLG PYY PTH2R IL36G CX3CL1 PDGFC AVPR2 HSPA1L TAP2 IFNLR1 ARRB1 GMFB CD3D ACO1 AKT1 BST2 RAET1L DEFB105B OAS1 SEMA7A PI3 LTB BMP15 TYROBP GIP NRP2 HTR3A MBL2 OXT PPARG LTBP2 ELN CRHR2 QRFP NR1H2 FGF18 PLAAT4 KIR2DS3 TRH RBP1 OASL COLEC10 SLIT2 REG3G IGL DEFB4B OPRD1 TGFBR3 CCL1 FAM3C TAC1 UMODL1 SOCS1 CSH2 IL10 PDGFRB PTN CGB8 HTN3 TAPBPL PPP3CA PCSK2 SFTPD IL17RC CCL3L3 VAV3 CCRL2 PTGER1 MAVS MICA IL17D FGF13 FABP3 FGA FGF14 PROK1 RHOA FABP5 F2RL1 RAC2 CXCL1 RSAD2 CSH1 STING1 TNFRSF13B FSHB RXRA PLXNB3 OSMR AGRP FGF23 ITGAL AREG EGF CARD11 CCL11 NR4A2 LGR4 NR3C2 CASP3 CCL19 IL2RB TIE1 LGR6 PTGDR2 TXLNA TAFA1 LMBR1 PLXNC1 IGF2 RAC1 IL3 IFNA8 PDGFB DEFB113 IL2RA IFNA1 NFYC SFTPA2 CTF1 SEMA3E HAMP NR5A2 DCK PROCR XCL1 IL38 IL18 CXCL13 GKN1 PGLYRP3 TNFSF10 HLA-DQA2 TOR2A ALB LCN8 TGFBR1 TGFB2 AQP9 SEMA6C MUC5AC PSPN NFATC1 NODAL C5AR1 IGK DEFB125 CCL5 SEMG1 MTNR1A DEFB121 CTSG EREG CXCR6 AMELX TNFSF11 TCF7L2 NCR1 HLA-DRB4 PLA2G2A ILK S100A3 AZU1 HLA-DQB1 ANGPTL6 FABP12 PLXNA2 IL17RE SEMA3D PAK6 IFNL2 RXRG TNFRSF4 BPIFA2 BCL3 RNASE2 GAST NGF SEMA3F XCL2 KCNH2 CSF1R GPR17 IL1B SDC1 NFKB1 AGTR1 PPBP S100A5 IL10RA BMP7 SEMA3G PGLYRP1 NPR3 PSMD1 FGF11 GDNF MCHR1 UTS2B SEMA4G THBS1 FGR LMBR1L LYZ TSHB PLAUR FGF20 PLXNB1 IL1R2 TLR4 RORC EDNRB HSPA8 EPO TAP1 HMOX1 NOX1 SP1 CD1D PPP3CC ULBP1 CD8A LCN15 PSMD4 DMBT1 IL32 JAG1 IFNA2 TMSB15A ROBO3 SEMA5B SLC22A17 TYK2 DEFA1 TAFA4 ICAM2
